Paper: PMC7580035
Gene lists read by software from the paper's tables and supplementary files (Rummagene). Names were converted to human gene symbols, whatever the organism studied; row order is not kept.

Column: 12859_2020_3758_MOESM1_ESM.docx-0-Gene; 12859_2020_Article_3758.nxml--Gene
Caption: we collected WGS variants from 649 cancer patients and 7 cancer types (Additional file **1**)  The supplementary information includes additional descriptions of the methods and analyses performed
Genes (14): SMO, MUC4, TP53, SMARCA4, OTOP1, ARID1A, CDH1, TAS2R31, DDX3X, PTEN, FGFR1, KRAS, SPOP, STK11

Column: 12859_2020_3758_MOESM2_ESM.xlsx-Benchmarking_Results-OncodriveFML
Caption: we benchmarked our results to the driver genes independently identified by the PCAWG Consortium [**2**]  The NIMBus model can flexibly be retrained and run using a new set of covariates, sequencing results, and target regions. Instructions and software are provided for this purpose at github.gersteinlab.org/nimbus
Genes (234): THRA, FOXI2, RUNX3, NEUROD6, POU2F1, ZNF350, ELK4, HNF4A, TFAP2E, ZNF683, GLI3, NKX2-3, RFX8, PBX3, MEF2C, NKX3-2, FOXD4L3, ETV5, IRF7, FOXA2, TWIST2, E2F1, KLF6, HES1, NR2F1, CTCF, NRF1, ESRRG, RFX6, SP3, WT1, FOXD4L1, KLF15, ZBTB18, AP5Z1, FOS, ZEB1, SMARCC2, ETS1, ZNF148, CTCFL, ZNF263, JUN, RARB, USF1, ZBTB49, ZIC5, POU6F1, NR1I2, FOXC1, HEYL, ZNF524, INSM1, FOXE1, GATA2, GLI2, EN1, ID1, ZBTB7B, PPARG, FOXI1, SOX8, SP1, EGR4, ZBTB42, POU3F1, SNAI2, KLF9, MXI1, MZF1, ZIC4, HIVEP2, NHLH1, FOXD4L6, CDX2, TFAP2C, STAT2, EGR2, HES7, NFYA, SP4, TFAP2B, ID4, SP5, STAT3, BCL11A, KLF1, ELF1, ESR1, KLF7, CREB3L4, CREB1, CEBPB, STAT4, GFI1, PTF1A, FLI1, OTP, HEY2, HSF1, GATA1, SP9, TWIST1, TFAP2D, SPIC, HAND2, RXRG, NFKB1, RARA, E2F4, HAND1, NFYB, RFX1, THAP1, ARID3B, NR3C1, RREB1, FOXD4, EBF1, RELA, HINFP, FOXM1, ZNF740, LHX9, TEAD4, PLAGL1, STAT1, E2F2, SP2, SP7, KLF14, RFX5, TCF12, ALX1, NFKB2, HLTF, ARID5B, SOX9, BARHL1, PAX5, E2F6, GABPA, MYOD1, KLF4, PPARD, TLX3, KLF16, TCF3, MYC, TGIF2LY, IKZF4, MSC, YY1, MAFK, BACH1, NPAS3, ZBTB7A, NR2F2, EGR1, IKZF1, KLF5, ARNT2, FOXN3, REST, MAX, FOXJ2, DNMT1, ETV6, PURA, FOXO3, TFCP2, POU1F1, FOXE3, ZNF281, THRB, FOXJ3, FOXD4L5, ZFX, BRCA1, ETS2, FOXS1, SOX2, ELF2, BMAL1, FOXB1, EGR3, SPDEF, GLIS2, SRY, ESRRB, NEUROD1, GCM1, FOXB2, NR2F6, FUBP1, RFX4, SCX, TBX1, NFE2, SP8, NHLH2, RXRA, NR1H4, EHF, LYL1, ATF3, SP6, NFIX, HIVEP3, TFAP2A, TP73, FOXO1, SREBF2, ETV1, MBD2, RUNX2, SRF, CREB3, JUND, PLAG1, SPI1, ARNT, ZFY, BATF3, BHLHE41, IRF1, MAFA, MEF2A, HNF4G, NR2C2, RFX7, FOXK2, ZNF76, MAZ

Column: 12859_2020_3758_MOESM2_ESM.xlsx-NIMBus_COSMIC_Results-COSMIC_Tier_1_and_Tier_2_genes_that_were_identified_by_NIMBus
Genes (56): SRSF2, DDIT3, TNFAIP3, ERBB3, CXCR4, RAF1, SOCS1, TP53, BTG1, ARID1A, POU2AF1, CD74, ETV6, TCF3, CIITA, CHEK2, MDM2, CCND3, CALR, AXIN2, IL21R, EBF1, FOXO1, MYC, AMER1, HERPUD1, MLLT1, CRTC3, CIC, PIM1, BIRC3, BCL11A, NF2, ERBB2, STAT3, SBDS, TSC1, ATP1A1, H3C2, TRIM24, STAG2, HSP90AA1, LPP, BCL6, BCL2, PAX5, SH3GL1, H3-3B, SDHAF2, CBFB, CAMTA1, TCL1A, XPO1, TERT, TBL1XR1, EZR

Column: 12859_2020_3758_MOESM2_ESM.xlsx-NIMBus_COSMIC_Results-Unnamed_1
Genes (12): STAG1, THRAP3, TFPT, KNSTRN, SPECC1, ZNRF3, AKT3, SGK1, ASXL2, FEN1, BIRC6, FNBP1
